Paper: PMC9694002
Source: Rummagene, which extracts columns of genes from supplementary tables. Genes are given as human symbols even where the study used another organism, and not in the table's order.

Column: insects-13-01009.nxml--Group_Number
Caption: that in the water chamber (t = 2.858, df = 18, p = 0.01, **Table 1**)  The numbers of fruit flies in the ETOH chamber and water chamber at the end of the experimentG1G2G3G4G5G6G7G8G9G10
Genes (6): GPANK1, PRB3, CLIC1, C6orf47, MSH5, BAG6
